Paper: PMC10898021
Gene lists read by software from the paper's tables and supplementary files (Rummagene). Names were converted to human gene symbols, whatever the organism studied; row order is not kept.

Column: 13195_2024_1414_MOESM2_ESM.xlsx-TableS6-Table_S6_The_closest_genes_located_within_100_kb_around_the_SNPs
Genes (64): ABCA7 ACE ADAM10 ADAMTS4 ANKHD1-EIF4EBP3 BIN1 BMS1 C14orf93 CA12 CASS4 CCDC6 CD33 CHRNA2 CLU CNN2 CR1 CR1L CR2 CTSH EPHA1 EPHX2 ERCC1 FAM193B FERMT2 FIBP GALNT10 HLA-DQB1 HLA-DRA HLA-DRB1 IL34 INPP5D KAT8 LRRC25 MADD MCM7 MEIOSIN MINDY2 MS4A4A MS4A4E ODF1 OPA3 PICALM PILRA PITPNA PLCH1 PSMC3 PTK2B RAB8B RABEP1 RNF111 RNF167 SLC24A4 SORL1 SPMIP2 SPPL2A SUSD3 TC2N TLCD3B TMEM184A TMEM259 VAC14 WIPI2 ZFP3 ZNF689
